Paper: PMC9990629
Gene lists read by software from the paper's tables and supplementary files (Rummagene). Names were converted to human gene symbols, whatever the organism studied; row order is not kept.

Column: jitc-2022-006243supp016.xlsx-TableS2-Table_S5_the_differentially_expressed_genes_between_primary_lung_adenocarcinoma_and_brain_metastases
Genes (410): FMOD, MS4A4E, CCL21, RSPO3, ZBTB16, ARL10, AK5, EFNA4, ADAMTS8, SIX4, ABCA6, CHIT1, STRIP2, DES, SH2D1A, CASKIN1, NCKAP1L, BCL11B, RBM24, POU2AF1, ITGAL, NAV3, LSMEM1, RARRES2, NPR1, THBS2, LRRC15, EXPH5, NYAP1, CXCL13, PRKG1, SLA, BIRC3, GJB2, FCRL5, CACNA2D2, ADAMTS12, SELPLG, MZB1, CD6, ITGBL1, SERPINB3, CHRDL1, MEI1, MFAP4, CPXM2, IL2RG, COL10A1, MEIS1, SH3RF3, CD8A, FXYD2, NBL1, ZNF683, TACSTD2, NOTUM, SNCG, KIF1A, ZIC2, BGN, CILP, FGA, GCAT, NAALADL2, PTPRH, GPRIN3, MSRB3, MYLK, SPINT2, PRELP, SLC35B2, COL6A6, NLRC5, L1CAM, MAL2, MARCKSL1, CRTAC1, ADAM19, THBS1, COL8A1, IFFO2, CYTIP, XYLT1, KLHL6, DEPP1, VGLL3, CCL19, H2AZ1, TMEM59L, SVEP1, ARHGAP28, CBFA2T3, CFB, IRF8, ZIC5, SERPINF1, FJX1, LUM, ADH1B, GIPC2, HLA-DQA2, ELN, SGCD, COL6A3, CYBRD1, TSC22D3, TIGIT, GALE, POGLUT2, CDH3, IGLL5, LIMS2, GFAP, ABI3BP, GCNT3, SAMD11, CNR2, GAS1, ABCA12, SCUBE1, FBLN1, LCN10, PLSCR4, IGFBP5, FKBP5, CDH1, FCGR2B, YOD1, GREM1, ROR2, HLF, CHST11, DERL3, BIVM-ERCC5, CENPF, ASPM, FNDC1, ISY1-RAB43, PIK3R1, NUGGC, JCHAIN, OTULINL, F2RL3, JAML, ZBTB20, ZC3H12D, FMN2, THEMIS2, GALNT17, AFF3, HEYL, PLEKHH2, CAMK2B, STARD9, MEF2B, FAM78A, HOXA3, DLGAP5, GAS7, MMP2, LY9, GXYLT2, IL7R, KIF24, GABBR2, SIX1, DUOX1, CCNB1, TSPAN1, CIMAP1B, ADGRD1, SCML4, NUDT16, CYBB, WTIP, DPYSL3, BDKRB2, KRT15, TAMALIN, VPS37D, ISLR, AOC3, HMCN2, CACNA1A, OLIG1, BCHE, TSPYL2, TBC1D2B, PRDM6, PRDM1, MPZL2, ITGA9, ADAM33, BCAS1, SERPINF2, ZFP36L2, SYT13, GAS6, COL12A1, ZBED2, BFSP2, PMP2, ACHE, NCCRP1, GLI2, EMILIN1, ESRP1, COL16A1, POSTN, FMO2, RYR2, HES1, THEMIS, IL33, DEPDC1, ADORA1, DNASE1L3, IFI44L, MYH11, PDIA4, CLIC5, NAXE, ARRDC2, PARPBP, ARRDC5, LMCD1, SERPING1, KCNK3, FAM131C, GZMK, LRRC18, CACNA1C, FOXF1, AS3MT, RORA, HMCN1, HTRA3, EPHA2, AXIN2, NEXN, PALLD, POU2F2, CLDN18, PDGFRA, INMT, FAIM2, EPSTI1, E2F8, DLG2, PARVG, KCNK5, ETS1, DNAJB11, ESCO2, TENM1, PPP1R16B, NQO1, PIM2, RGS1, IL10RA, ABCF2, TNXB, SLFN12L, SCN7A, TMEM200A, CRISPLD2, GGTLC2, PGM2L1, SFTPC, PODN, TCF21, IGFBP2, CXCL9, ITGA11, CD38, SFRP2, LRATD2, AEBP1, ANKHD1-EIF4EBP3, LTBP2, MSX1, AKNA, ADGRG5, CTLA4, N4BP2L1, IKZF1, GFOD1, TMEM233, P2RX1, MBLAC1, BACH2, ANLN, DKK1, ACACB, ANTXR1, HECW1, ZNF831, TMEM119, TBX5, ZIC4, FGF7, NRCAM, CCDC69, FGD2, DPYSL5, MYH10, CCN2, TBX2, AKT3, TPX2, GPR17, ROBO2, PDK1, CDK14, PGR, SFRP4, KIF26B, COL4A4, GNAZ, AGTR1, RAI2, LCNL1, ELF3, ADGRE2, DDR2, SEMA3D, PDZRN3, CYP4A11, ZBP1, EIF1AY, IL2RB, ATG101, COMP, FOXO1, CXCR4, NTRK2, LINGO3, WDFY4, PLP1, GRAP2, CCN4, GPR37, SLC19A3, ADAMTS2, CBX7, SCARF2, TUBB4A, PLXNA4, NKD2, LSAMP, CCT3, IER3, CLSPN, SLAMF7, CD84, SLC6A13, XAF1, NTM, IGFN1, SLC6A8, LYZ, ZIC1, HAPLN3, IL16, PPAN-P2RY11, PER1, DBH, TMEM108, PATE2, PLXDC2, CCN5, KCNK2, FBN1, CXCR1, TNFRSF21, FIBIN, MXRA5, KCNAB2, C1QL1, FAT4, FIGN, AGR2, DCHS1, CCBE1, PTGIS, BMAL1, CCDC80, GSTM5, ADAMTS15, TOX2, GUCY2C, B4GALNT4, TMEM235, SOX2, PIK3CG, PTPRZ1, NEGR1, MT1X, TOP2A, AKAP13, PZP, TBX18, SIGLEC1, HACD4, TPSB2, KLF9, GRIK3, IFFO1, LAX1, ATP2A3
